Paper: PMC4028079 (part 4 of 4)
Source: Rummagene, which extracts columns of genes from supplementary tables. Genes are given as human symbols even where the study used another organism, and not in the table's order.

Column: 12864_2013_7037_MOESM8_ESM.xlsx-Final_overlap-GWL-GWE-GWAS; 12864_2013_7037_MOESM8_ESM.xlsx-Final_overlap-Filtered; 12864_2013_7037_MOESM8_ESM.xlsx-Final_overlap-Unnamed_12
Genes (59): ABCA1, AK5, APC, ATOX1, ATP6V0E1, ATP6V1G1, BRINP1, CSNK1A1, CTNNA2, CXCR4, DDX18, DGUOK, DHCR24, DLC1, DMXL1, DYNC1H1, DYSF, ERBB4, FBXO38, GCC2, GNPDA1, GRIA1, HSD17B4, HSP90AA1, HSPA5, INPP1, JAKMIP2, KCMF1, LPAR1, MAN2A1, MAP4K4, MAT2A, MAT2B, MGAT5, MOAP1, MSRA, NCKAP1, PAX8, PBX3, PIGK, PJA2, PPP2R5C, PSD3, PURA, RAD23B, RALB, RPL26L1, RPS6KA5, SERBP1, SLIT3, SPAG16, SPARC, ST3GAL5, TAF7, TCERG1, TRAK2, TUSC3, WIPF1, YTHDC2

Column: 12864_2013_Article_7037.nxml--HGNC_ID
Caption: The intersection of all the three datasets resulted in the final set of **1**  Top 10 genes from the list of 108 target genes found in the overlap of three data setsHGNC:10381HGNC:10000HGNC:4913HGNC:9612HGNC:5343HGNC:471HGNC:845HGNC:3236HGNC:29HGNC:132
Genes (10): ABCA1, ACTB, AMPH, ATP5PD, EGFR, HIP1, ICA1, PTK2B, RGS4, RPN1
